Paper: PMC12206232
Gene lists read by software from the paper's tables and supplementary files (Rummagene). Names were converted to human gene symbols, whatever the organism studied; row order is not kept.

Column: 43856_2025_966_MOESM3_ESM.xlsx-Fig_3a-Gene
Genes (2030): NFE2L3 DYSF RGPD8 LTBR PLPP3 PITPNA DENND4C CELF1 RPS15A TMEM167A CIRBP CBFB PCNX4 SLC38A1 LEPROT RPL9 IER3 DYNLL1 LAPTM4A CCL20 OPN3 NUCLEOLIN STAT1 SCCPDH FN1 IRF5 UQCRH SCML4 SNTB1 LILRA2 LY86 NPIPB3 BCAS3 SH3BP4 STMN1 DDX5 PHLPP1 GEM MLEC TANK GNG7 SNX25 PLEKHA2 NAP1L4 CCL4L2 MRC1 CHMP1B SH3KBP1 MCTP1 ARL4A CD300C GPNMB INPP4B ATP13A3 HMOX1 TDRD3 RND3 FGD4 DENND4A SLC16A3 VPS13B DCSTAMP AGO3 NOP58 RAB24 MCEMP1 HELB MAP3K2 BASP1 IL1RN RFX1 SPDYE16 PDE4A TRABD2A RPL29 SORT1 HERC1 KLF6 ADAM10 HLA-DQA2 SLC19A2 PDE8A CDC27 EIF5 CALR FLOT1 CD93 CD226 UBC GLRX2 ZC3HAV1 MACROH2A1 ATP5MG HDDC2 ATP5MC3 ITGAM ZFAND2A TAF1D RAPGEF1 MT-ND3 SNX17 IFI30 TMEM131 BTG2 B3GNT5 PDE4D DNAJA4 SMAD2 TRIO HIBCH KSR1 CDC42SE2 CHSY1 BTBD9 COXFA4L3 SLC36A4 EPSTI1 PAPSS2 DAB2 ENO1 SMCHD1 SYNE2 KMT2E DYNLRB1 ASGR1 PRKCH NFATC2 USP53 CD300E ELL2 GADD45B CALHM6 TMEM52B SYNE1 MRPS6 PLEKHG1 FLII SRGAP1 EEPD1 CANX ACTN4 MYO1E MBNL1 AKR1B1 TCF4 MXD1 TBC1D8 PNRC1 MLKL SV2C POLR2L PDK4 WASHC2A AFF1 CACYBP CCL3 FIG4 HELZ ARPC1B NAA50 TJP1 TBC1D22A HNRNPC NUTF2 RPS28 CYSTM1 ATG5 CRYBG1 LSP1 ST3GAL1 CSF1R OSM GRB2 PAM MS4A4E PRKN SREBF2 TNFSF13 DDX3X SRPK1 GAPDH HIPK1 ARL17B ZYX PITPNB LSM2 TNIK SELENOH ETS1 TAGLN2 SIK3 C1orf122 ZNF592 FKBP2 ANXA4 CCL17 FBP1 CCDC88C HNRNPH1 NCALD UTY RPLP2 AP1B1 RPS24 TUT7 CD3G UQCRQ PGD BACH2 COLEC12 CARD11 COMMD6 PPIF CMSS1 ZFP36L1 PCMT1 FDFT1 AHSA1 RNF111 DHX34 RPS21 TNNT1 CD163L1 CD40 CHD9 CFP TRAPPC1 PPP1R15A S100A10 MGLL ABCG1 RNF38 PHTF2 TRIM13 CD58 GPRIN3 CUX1 CYTIP TTC17 MCU TEX14 SLC35E3 PRKG1 RBMS1 ESD POLR2A RALY ZNF706 CD84 RAPGEF2 TRHDE FABP5 GLDN UBE2H GPAA1 GK5 SPOCK2 MEMO1 CAPN7 LPCAT2 PCCA CCR1 ARHGEF7 PKP2 OGDH DCP1A SETD2 GAA ASAH1 CMTM7 ATP1A1 MED13 MYL6B ARHGAP6 ATP8B4 RFTN1 TFDP2 MAPKAP1 DSC2 APOO MFSD1 FOXP1 RFX3 SNAI1 FBXO34 RASA2 ZMYM2 IL2RG SMARCA2 NDUFC2-KCTD14 NPC2 VAV3 FCGR2B RAB1A OXR1 TRAM1 EIF1AY EIF4G2 LDLRAD4 MPEG1 KIF16B ZDHHC20 NCK2 PAFAH1B1 C1QA CXCL8 HLA-C TMC6 XBP1 RIPOR2 LGMN ADM TUBA1A GABPB1 SLC25A3 AKNA ZMIZ1 ANK3 AKR1C3 RPL18 MYH9 TBCA CD99 HMGN2 MAT2A CXCL5 CPPED1 BORCS5 RNF4 TACC1 PARVB PTGS1 ATP5MK TMED9 GPBP1 RALA YME1L1 MYOF SERPINB1 FMN1 EXT1 ATP5IF1 GNLY SCO2 TUBA1B STRN3 AZI2 MOB1A STX12 UMAD1 ICAM1 PCBP1 STK24 SLAMF8 HIP1 LPP SEL1L3 OOEP SCGB1A1 ACAP1 SH2B3 CCNY HBEGF PRR13 TMEM156 ECH1 HLA-E ACACB IL1A PPP1R16B GTF2H2 AIF1 PTTG1 ARMH4 CH25H FOLR2 C12orf57 RPL26 RTN3 MECOM CAMK1D HEXA GPHN HAUS2 CSMD1 TMEM165 GRN CYTH1 SMIM30 SNX9 CCT5 GSPT1 LTA4H PDLIM1 TBC1D10C IFRD1 CTSA OSBPL10 PPP2R2D CLIP4 IL3RA KLRD1 TMEM109 LCP1 ZNRF1 BATF MAML2 ZFY FOXN3 SGK1 NCOR1 PKM GBP5 PTPRE AK3 APOBEC3A CALM3 ADAP2 TMEM163 ARID3B ATP6V1E1 SRPRA CYBB GXYLT2 TOX COPA HSPA5 CD3E LSM8 TAP1 NAMPT EIF4H RNF149 RHOQ TTC3 FBXW7 B3GNT2 ARHGAP4 P2RY8 TPT1 DLC1 ISG20 ZNF609 STX8 CD96 GAB2 ATF5 STING1 STAG2 HERC4 IFNGR1 TRPC4AP ADIPOR2 LPIN1 FGR EPAS1 PPP2R5C UBE2J1 USP6NL EIF2AK3 RPL37 CSK ACSL1 PSPC1 JUNB TAGAP NRF1 TGIF2-RAB5IF DMD PLEKHO1 ASXL1 MYO9B GLDC MRPS33 GNS C3AR1 CTBP2 CAT GASK1B KDM5D AP2M1 CCDC30 OGT CSGALNACT1 RPL39 ATP2A2 TNFSF12-TNFSF13 TASL RAP1B NDUFB6 EVA1C RUNX1 STAC CAMK4 PHACTR1 ATF7IP2 MTHFS VTI1A RALGDS NECTIN2 RSU1 PCNX1 RASSF4 SS18L1 CGAS FLI1 AMPD3 PID1 UQCRB MPRIP FBXO28 SGMS2 HSPA1B WDR37 NR4A1 RAB3D B4GALT5 CD52 NDUFS7 CIMAP1B SERPINA1 ZEB1 BCL2 PBX4 RHOC HADHB UIMC1 CAMKMT RPS23 CERS6 MITF DNMBP H3-3B LYAR SOCS1 DOCK2 MPC2 HDAC9 LSM14A TXK COPS9 GNG2 RILPL2 HOOK2 CACUL1 TNFRSF1B PTPRC STIM1 RPL35A CXCL1 NUP98 RPL36A PPP2R2B ICOS RPS25 CCDC138 CIRSR SNX6 NINJ1 MX2 NIBAN1 CNTNAP2 NLRP3 KCNE1 RPL18A MAPK1 CCSER1 PRKCB RPS3 HS2ST1 PTGER4 GRK5 AREG MGST2 GCC2 BAZ1A HMGB2 FNIP1 ZNF331 ALPK3 DUSP4 ARL4C MAPKAPK2 HPGD HLA-DQA1 TOMM7 FKBP5 CTNNBL1 TRAPPC10 DOCK4 NSD3 MACROD2 AQP3 PEA15 MAMLD1 TBC1D5 SKI PARP8 JUND TBL1X HLA-DMA XPO5 FLT1 RPLP1 TYROBP GALM CLEC4E DNASE2B DCAF5 ARL15 ATF7IP FARP2 CXCL3 PRDX4 ASH1L RAF1 STAT4 CYRIB COMMD10 NAP1L1 KYNU ITCH STAG1 YWHAZ CREM HHEX M6PR GNB2 BAIAP2L1 TGOLN2 PRDX1 RGS19 ARF5 FOSB ALAS1 IFITM10 SOCS3 CREB5 DARS1 RPS5 UQCR11 GNB4 RPL19 GMDS SLC8B1 ANKRD11 SARNP ATG10 VASP ARL6IP5 TAX1BP1 C12orf75 PLXND1 LDLRAD3 RPA3 DIPK1A RPS27 NAALADL2 LRRC25 RPS6KA4 MAPK8 NPIPB4 ABHD5 IGBP1 PLD3 SMC1A RBP4 RNF125 SIPA1L1 JMY PIK3R5 SPATS2L LILRA6 TGFB1 DOCK9 CSF1 TMEM135 CD81 JCHAIN BRD4 ADD3 H2AZ1 SIPA1L3 RBPJ SKP1 MCTP2 AKAP6 HES1 CSRNP1 ARFGAP3 MAMDC2 GPCPD1 TECR RPS16 CST3 MT-CO1 SAMHD1 DSE MPC1 IRF4 STEAP1B SUB1 MT-ND1 TMEM87B RC3H1 ZHX2 NMB HNRNPDL TRAF3 CAPG TRIM69 RBKS PPP1R15B HS3ST2 SLC9A9 PPM1G UBB ZC3H3 CCSER2 GPX1 CNN2 LILRB4 LGALS1 ADCY3 SPI1 C9 UBE2E2 ELOVL5 EIF4EBP1 PTPN6 SMAP2 F13A1 GPD2 RNASE1 TUT4 RABGAP1L EIF1AX PRKAR2B TPI1 HPS1 FILIP1L ERN1 NT5C2 BEST1 ACTR2 WASHC4 ATP5F1E LARP4B SMARCC1 TXN ELMO1 HM13 SSH2 PIK3IP1 ARL6IP1 PUM2 WSB1 RPS3A SIK1 ATP6V0C ATM ARHGDIB RRP12 CDC42 EPC1 GNA15 HLA-DQB2 CDH12 PCED1B OTULINL RCOR1 LDHB TGFBR3 ANKRD44 LCK BTG1 ARID1B PNP USP9Y RPL41 MAPKAPK3 PAN3 RNF213 PITPNC1 DAPK1 RPL36 RPL30 RABGEF1 IL1R2 PIP4K2A RPL37A PPIA PDE7B IQSEC3 FAM13A ATP6V1B2 RIN3 JAML ITPR1 LY6E AGO2 PTGS2 NCOA1 MANBA DUSP2 CTNNA1 KLHL2 ZBTB16 SRSF4 MS4A4A ETNK1 WAC TPST1 PSD3 CD69 PLAUR ATOSA PAPOLG NAV2 MYADM SFTPC SLC15A4 ADGRE2 GABARAP AXL APLP2 MS4A6A CELF2 RPL12 ATXN1 SLC44A1 KAT6A ARID2 SMYD3 CLASP2 FERMT3 CTDSP1 SSBP3 CCT4 KDM4C MARCO RFX2 MRPL33 AKIRIN2 KPNA4 TOMM5 TMEM123 ZNF385D RPS10 SETD5 FCER1G RPN1 CST6 DMXL2 KIF13B FAM13B SQSTM1 GCNT1 GALNT2 DIAPH1 S100A12 HLCS ZNF90 ADA2 SPPL3 PRKCD DIPK2A RASA1 WASHC2C CDK13 HK3 ARB2A ENG GRAMD4 VDR HLA-DRA CXCR4 FAF1 PDE7A ABR NKG7 RPSA ZSWIM6 NFKBIZ GLCCI1 CXCL16 MT-CO2 HLA-A MT-ND5 SDC2 TTC7A ABCA1 LGALS2 TYMP BCL2A1 NCF1 H2AC6 SKIC8 CPD CLEC10A PTPN4 SNX8 SDCBP CD6 ZDHHC7 KLF12 NEDD9 IFI27 CCNT2 KLF10 DENND1A SEMA4D ARF1 VMP1 CCL13 IFI27L2 RCAN1 APOOL COG5 TEC CKLF KMO PICALM CNBP SLC2A6 HLA-DOA IL7R REX1BD EPS15 MYL12A WDR74 ACP5 GBE1 PYURF AP1S2 ALOX5AP CCL4 TRPS1 PLEKHG2 MTMR3 FER IL32 RAC2 ABCC1 ATP5MF RNF130 POLR2J3 MYO1G WAS AFF3 TRIB1 HYCC1 ALDH2 ALDH1A2 GALNT11 TMBIM6 HSPA6 KAZN DNAJC7 CCDC171 ALCAM NBEAL1 LILRB3 HNRNPUL1 SERPINH1 FCER1A AMZ1 CEP85L ACADVL MT-CO3 PTK2B GGACT IGSF6 CSF3R SKIL DOCK10 ITGA1 RNH1 SON MICOS10 USPL1 RIN2 GRAMD1B LARGE1 S100A9 ACOT7 S100B CASS4 MACC1 NUP62 PRKAR1A CHKA PPIB LILRB1 RAPH1 PHLDA3 GPA33 HMBOX1 SPAG9 DDT EEF1A1 CALM2 CNOT1 NIPBL CMC2 LATS2 MACO1 S100A6 RORA RPS26 USP9X BACH1 TNFSF13B VSIR SELENOI BRAF ANKH PPP3R1 PTPN22 EFCAB10 SEC11A AOAH SLC19A3 CRADD KAT2B CYFIP2 UBASH3B RPS18 PIKFYVE NCOA4 RTN4 NDUFB10 PDGFD FNDC3A PSAP EPC2 NRP1 FNDC3B BIN1 SLC20A1 MTFR1 SOD2 CTSC MAN1A1 DGKI GSN ZFC3H1 NUP153 RPL7A UBE2F PEBP1 ATP1B3 PATJ RAB31 HLA-B LRP1 GRAP2 PRKCQ BTBD7 LUC7L3 IL1R1 TENT4B THBS1 BHLHE41 RAP1A NFKBIA ANXA2 MARK3 ISG15 C10orf90 LYZ RELT EMB HIPK2 MKNK2 AEBP2 C1orf21 EPB42 ARL5B SPIDR SLIRP CTTNBP2NL IMPDH1 PFDN2 IL6ST CASP8 LYN VAMP5 RLF TPP1 LRCH3 PLXDC2 OSBPL11 MED15 FNBP1 DIAPH2 HEATR5B CHCHD3 NFKB2 ST6GAL1 S100A4 ZCRB1 ATP5PF GBP4 EIF5B CYFIP1 PDE4DIP GADD45G IRAK2 ABHD3 PPP2R2A COMMD1 PSMA6 ABTB3 NLK PELI1 RPL31 BOLA2B FABP3 PDS5A SPOCD1 NRBF2 DBI CFD SPRED1 WDR70 POLR1F NDUFA13 IDI1 PEAK1 AGPAT4 ANAPC16 THBD RSF1 BIRC6 EREG ELOB MFSD12 SMG1 UBE2R2 TTN MCL1 ZBTB43 IL4I1 PDZD8 SSR4 CPVL CORO1A SEM1 MAP2K1 BAZ2B CHP1 SLC38A2 RBIS POU2F1 SVIL EXOC6B SH3TC1 CRIP2 NCF2 HGSNAT HECTD1 ACYP2 ST3GAL6 VPS29 CDKAL1 BNIP2 QTMAN RANBP9 ATP9B CCL18 NCOA3 SLC10A1 AHCTF1 DUSP6 NRROS ITGB2 OGA CDK5RAP2 HSPD1 MSR1 IL10RA APIP ERI1 RPS14 CXCL2 HINT1 RHOH LEPROTL1 C5AR2 IL18R1 ARF4 PPARG HSPE1 MID1IP1 TMSB4X S100A8 LAT2 LRBA FBXO11 KMT2C ZNF33A EPB41L3 IFT25 STK10 RPL3 OS9 CAPN2 SEC14L1 SESTD1 TPD52L2 EIF3F USP47 COP1 PPP1R2 COX7B MORF4L2 AUTS2 EXOC4 C1QB MALT1 SNX10 GCHFR KANSL1 ANXA1 STAT5B C1QC DYNLT1 ADAM28 DHRSX FOS HSPA8 IRAK3 DAZAP2 EMP3 ARIH1 PSEN1 CST7 ZFAND3 JUN HSPH1 KCNQ1 ATP5MC2 SHLD2 RPL5 TNRC6B SLC27A4 SYK FBXO42 ZBTB20 TAPBP ECPAS ACER3 INSIG1 CHST11 RSRP1 NME1-NME2 SLC3A2 YWHAG PLAU RPLP0 UBE2D1 RPL13A CERT1 EZR TSC22D1 NSUN7 DENND5A KCMF1 VCAN KCTD20 CCNH SLC36A1 NABP1 BCR ACTG1 HSP90AB1 NAF1 POU2F2 CD14 P2RX7 KCNAB2 ZNF385A H1-0 JARID2 CMC1 SAMSN1 PTTG1IP TRA2A AGAP1 DECR1 TCOF1 KLF4 PPDPF CUL3 HBB KCTD12 WDR1 RASA3 TXNRD1 PFKFB3 MBNL2 SUGCT SPON2 DDAH2 B2M KLF2 KIAA0825 CHCHD10 MT-ND4 CLEC11A GPR132 RIPOR3 SP140 TCN2 MYD88 CLEC2D PDIA3 PSME2 SNX27 TRIM14 DMAC1 SSBP2 SLBP ZNF644 AHR STK17A CTSD TREM2 KCNMA1 GBP1 BHLHE40 NKTR DNM2 ADTRP IQGAP2 ZFR PRCP AP2A2 IQCN HNRNPA2B1 GPD1 IKZF2 GRK3 HSP90B1 RPL8 CD163 GZMB CSTA USP36 CTSL FOXO1 ATP8A1 PELI2 MVP MPHOSPH6 ATP11A SNX2 SLCO2B1 NIPA2 DOCK11 MARCKS RPL10 PPM1L RBM47 FFAR4 PCBP2 VAV2 NFKB1 REPS1 AQP9 ZNF207 SMCO4 LILRA1 IFNGR2 CLK1 UBXN2B TXNL1 UBE2G1 FOXO3 WDR45 TBC1D9 UBR2 PTPN1 ATF6 SCARB2 GAS6 DUSP16 NDUFB5 TPRG1 PALM2AKAP2 DDX60L ANKRD28 RPS4Y1 RAB8B FGL2 PACS1 RPS6KA3 FLNB MPP7 EIF3H PLEK JAZF1 ANKS1A CRTAM FCGR3A SLC26A3 RBFOX1 CRY1 IGFBP2 GCA RPS27A PARP4 DUSP1 CDK14 MAFB PHF20 SH3BP2 TLK2 CKS1B MGAT5 PLCB1 CHCHD2 SLFN12L LARP4 RPL15 CTSH TIAM1 VPS8 PDK3 ASAP1 PPARD ATP5F1B SF3B1 RPL10A EIF4G1 EIF1 FLNA IFITM2 RAD51B ANXA5 HDAC4 SELENOK FUS ADAM17 LUC7L CHRM3 NOP53 INSR CDR2 APOC1 USP12 ITK CNST HYCC2 HOPX ARRB1 TANC2 PUS10 IL4R RACK1 CLEC5A CYTH3 XPO6 C5AR1 BLOC1S6 GSTP1 PRSS21 TIMP1 LAMP1 TK1 GPR107 PLBD1 RPS13 PDE4B LRMDA MKLN1 SLAMF7 CD247 IER2 MDH1 RPL13 SEC23A SPRED2 NR4A2 CLASP1 PLP2 MLPH COTL1 FCHO2 RPL38 ZFP36 GGA2 GPX4 UBAP1 DNAJC1 MDM2 CORO2A LILRA5 SIK2 MTHFD2 SLMAP TIAM2 SENP5 LRRC37A3 ILF3 SLC2A3 TLR1 ITSN1 CTSZ FOSL2 ATP5ME MAST4 CD7 RUNX2 CEP128 RETN STX4 INPP5D ACTR3 PECAM1 MOB3B H2AC19 MAP4K3 CD46 INTS6 ITGAE CASP9 JPT1 EEF1B2 PPP3CC ZSWIM4 TFCP2L1 KLHL6 PTCD1 MPP1 VIM IDS LTB CTSB ATF3 NR2C2 CDK17 CD68 WWOX G0S2 FHIT FOXK2 PAG1 PRH1 IMMP2L XKR6 SLC25A6 CD36 FABP4 ASMTL PLCL2 N4BP1 OGFRL1 FARS2 ZEB2 PCBD1 RPS29 SLC16A10 FCN1 EGR1 CNOT6L DNAJB4 SHOC2 ARID4B NOP10 OAZ1 LIPA PSMD8 SESN2 GNA13 OXNAD1 FHL1 GATAD2B SERPING1 C1orf162 SIGLEC9 PLCL1 SLC37A2 ETFA SLC8A1 PDIA6 CMIP PMP22 HNRNPA1L3 RAPGEF6 CHD2 CCL3L3 PTX3 GALC ZFAND6 PTPMT1 FPR1 RPL28 EEIG2 TPM3 PIAS1 HMGA1 EIF4A3 STARD13 MSI2 ALOX5 IER5 ITGA4 SFMBT1 AHNAK ARF6 PREX1 CHI3L1 CD55 TNFAIP2 IL1B NR3C1 TCIRG1 CCR2 HMGN1 SKAP1 ATP11B RPS19 BANK1 CDKN1A TOB1 SERTAD1 DFFA TMCC3 PER2 TSPAN3 HSD17B11 UHRF2 HLA-DRB5 MYL12B PSMA1 RPTOR TMEM63A MMP14 DDX3Y NPM1 FRMD4A BBLN ARL8B CCNL1 CREBBP GNG10 MAP4K4 TBC1D14 P2RY13 GBF1 CD83 DCTN4 MBD5 SUPT3H FYN RBM5 SARAF OSBPL3 ELF2 TRAPPC9 ERGIC1 HNRNPU LINGO1 FBXL17 MOGAT1 MT-ND4L GUSB CDC14A GTF2IRD1 BCAR3 CCL5 SMC5 NDEL1 DNAJB6 GSE1 SERINC5 TBK1 AGFG1 SETDB2 ARFGEF2 IQSEC1 CCDC200 HSPA1A TPD52 PHC3 CLEC7A GLRX PHTF1 ATP10A PDLIM7 TENT2 PLCG2 RNF10 WDR59 SENP7 ACP2 SOD1 KIF13A THSD4 ATP6V0E1 VDAC2 TAOK3 PIK3CA NEDD8 PLEKHA5 AAK1 SOS1 ERBIN PROCR COA6 RGS2 UBA1 EVL HUWE1 S100A13 ETV6 ACSL4 INPP5A WIPF2 RAB7A CYBA RPL17 MZT2A STIM2 AKAP13 PSMC2 THADA RMDN3 TNPO3 CDKN1B DPP7 IL1RAP UBR5 TTC28 PPP6R3 CFLAR AFF4 RALGPS2 BAG3 RASAL2 PC RERE ARHGEF3 FAM177A1 ITGA5 STAU1 NACA KLHL29 ADNP CD59 TSC22D3 RRBP1 SMIM26 LHFPL2 RPS6 EEF2 AVPI1 MYO1D KDM2A ADAM19 AKAP9 SGMS1 TMBIM1 EMP1 CPEB4 NAIP YES1 FAM20C MCF2L2 ITGAX YPEL5 CYRIA PARP14 TAB2 MARCKSL1 H2BC5 CTSS EHMT1 CSE1L ARAP2 SYAP1 DYM CEMIP2 RNF115 STIP1 NDUFA1 ACOT2 PSMA3 NBDY LMNA DYRK1A HLA-DQB1 SEMA4A CRIP1 SOX4 CD4 FPR3 PAK2 CMTM6 STK4 HIF1A BBX VRK2 LRRC37A2 POLG2 ATP2B1 BANP SPHK1 ARHGAP26 GYPC CAB39 LMBR1 GPATCH8 TMEM176B ARHGAP15 LIMD2 LGALS9 BLOC1S2 CDC50A HMCES PRKAG2 GOLGA4 MAN2A1 PPA2 CCND3 MMP7 PEX14 PCNA ERRFI1 CA2 CD74 PPP1R12B PUM1 RBM6 PLEC SUMO2 ANKUB1 SLC35F1 ABL2 TMEM131L TMEM150B TNFSF10 SERPINB9 SLC43A3 ATP6V0D2 DPYD CTNNB1 FAM193A XYLT1 ATP5MJ P4HA1 TFRC HMOX2 CDC42BPB ITSN2 CHD1 PPTC7 USP15 EPB41 BID CES1 FUT8 AOC3 NEK7 USP34 PDXDC1 GLIPR1 PPBP NEDD4L TATDN1 USP32 HSPB1 ZNF106 CSF2RA CD3D IKZF1 ASTN2 NMRAL1 FRYL FMNL2 UGP2 P4HB NFAT5 GLA ERCC1 CAMTA1 ATP5MC1 CASK PTGES3 USP24 HS3ST4 RPS20 DTWD2 NEDD8-MDP1 CLMN HLA-DPA1 AMBRA1 HLA-DRB1 FYB1 RUNX3 INHBA OPTN CD2 MTO1 PCOLCE2 SH3BGRL3 TNS3 LAP3 SH3RF3 LRRFIP1 RAB2A INPP4A MTHFD1L ANXA11 TGFBI ACBD3 ARRB2 PSME4 LILRB2 UBE2L3 IFITM3 PCGF5 IKZF3 STXBP2 MAD1L1 MMP19 TTC39B IL17RA CTSW HIVEP2 FAM89A ADAMTS2 COQ2 DISC1 TLN1 COLGALT1 ACTB DUT TNF MECP2 NUCB2 DNM1L LY9 PRKCA GNA12 BABAM2 RNF144B SIPA1L2 MB21D2 UAP1 ELF1 BPTF ACKR3 PLXNC1 H4C3 SRPK2 PPP1R10 SDS HNRNPK RPS4X STX5 RPL14 RPL23A ARFGEF1 NPIPB12 GNB1 CCL7 ARID5B COL19A1 APP PTPRG IRF1 SESN1 BTF3 RPL22 FAM107B KHDC4 DEPTOR GK TLR8 NAAA TET2 UBE2K RHBDD2 CCL2 RPS12 MLLT3 CNOT2 FCHSD2 PDGFC PPM1B IFI6 ANKDD1A TNFAIP6 ESYT2 ATP5F1C PDE3B SYTL3 FAM174B DENND6A PHACTR4 KDM4B CHIT1 POR PIM3 PNISR CPM RAP2B CALM1 OLR1 SH3BP5 GNAQ ETHE1 RPL32 LAPTM5 PTAFR OST4 HLA-DPB1 RNF19A ARMC8 MIF RPL4 CBLB MME TYMS DEFB1 MAP3K8 LST1

Column: 43856_2025_966_MOESM3_ESM.xlsx-Fig_3e-Unnamed_0
Genes (10): FN1 NAMPT CD99 SPP1 PTPRM EGF GRN MIF CD46 IL1A
